Paper: PMC9873950 (part 2 of 2)
Source: Rummagene, which extracts columns of genes from supplementary tables. Genes are given as human symbols even where the study used another organism, and not in the table's order.

Column: mmc2.xls-angiotgenesetHUGO-GO_REGULATION_OF_T_CELL_CYTOKINE_PRODUCTIONARG1
Genes (31): SMAD7, XCL1, TNFRSF1B, CD81, NLRP3, GATA3, IFNB1, CLC, TRPM4, B2M, HLA-F, TRAF2, IL1R1, TBX21, MAP3K7, CCR2, HLA-A, IL1B, TNFSF4, PRKCZ, TRAF6, SASH3, IL6, HFE, FZD5, IL18R1, IFNA2, FOXP3, MALT1, IL18, RSAD2

Column: mmc2.xls-angiotgenesetHUGO-GO_REGULATION_OF_T_CELL_CHEMOTAXIS
Genes (17): TMEM102, OXSR1, CXCL13, TNFSF14, S100A7, CCR2, CXCL10, STK39, XCL1, XCL2, CCL5, ADAM10, WNK1, WNT5A, CCL27, CCL21, ADAM17

Column: mmc2.xls-angiotgenesetHUGO-GO_REGULATION_OF_T_CELL_ACTIVATION_VIA_T_CELL_RECEPTOR_CONTACT_WITH_ANTIGEN_BOUND_TO_MHC_MOLECULE_ON_ANTIGEN_PRESENTING_CELL
Genes (6): HLA-DMB, HAVCR2, CD81, LGALS3, LILRB1, LGALS9

Column: mmc2.xls-angiotgenesetHUGO-GO_REGULATION_OF_T_CELL_ACTIVATION
Genes (327): IL4R, PLA2G2D, ZNF683, CD300A, CD209, XBP1, SIT1, IL12B, LGALS9B, GPAM, CCR2, IL15, TNFSF13B, CD80, IGFBP2, CAMK4, RARA, TNFRSF21, PAG1, TNFRSF18, PAK2, GPNMB, RUNX1, CDC42, CD2, LAT, VTCN1, SCRIB, PRNP, CCL2, HLA-A, PRDX2, NKAP, ZMIZ1, RAC2, MYB, RIPK3, CEACAM1, PTPN11, RAC1, IL10, YES1, VAV1, CAV1, IRF1, NDFIP1, SYK, EFNB1, PRKCZ, DUSP3, BTN2A2, LGALS7B, DUSP10, PTPN2, TIGIT, BMP4, SDC4, LOXL3, LMO1, PAWR, ERBB2, NOD2, THY1, CD70, IL23R, TRAF6, GLI2, DLG1, TNFSF11, VNN1, HFE, ITPKB, TNFRSF14, RPS3, TFRC, FGL1, CD3E, DNAJA3, HMGB1, TNFSF4, ZBTB1, CCL5, RIPOR2, VSIR, LILRB4, NFKBID, HSPH1, CASP3, CD83, DPP4, FADD, AP3B1, ZC3H8, TREX1, HLX, IL2, DOCK8, CTLA4, CD276, CD74, IHH, GLMN, DLG5, LGALS9, ADAM8, IL2RA, IRF4, IL12A, LGALS1, IL12RB1, SPTA1, IL21, IL7, AIF1, ARG2, CLC, GRB2, SH3RF1, HLA-G, EBI3, CD160, TMEM131L, LILRB1, PTPN6, SOD1, SPN, SLC7A1, IL6, IGF1, MAD1L1, HHLA2, IL27, VCAM1, CBFB, NFKBIZ, HLA-DMB, CRTAM, CD46, CD81, FANCA, PDCD1, CSK, GSN, CGAS, SOCS5, FLOT2, XCL1, IL20RB, CYRIB, GNRH1, NRARP, PIK3R1, ZC3H12A, IL36B, SHH, FCGR2B, CD55, IL7R, ZBTB7B, CYP26B1, CD86, NCKAP1L, CCDC88B, PAK1, RASGRP1, IL1A, PIK3CA, NCK2, LILRB2, RC3H2, IFNA2, IFNG, HLA-DPB1, JAK3, PYCARD, PDCD1LG2, FYN, ADA, IDO1, FGL2, TCF7, PRELID1, CD5, LAX1, RAG1, ZBTB16, AGER, LGALS3, TNFRSF1B, VSIG4, RC3H1, HLA-E, NCK1, FOXP3, HES1, IL6ST, PTPRC, FANCD2, CCL21, SASH3, RUNX3, ARG1, EFNB3, IL23A, PRDM1, LAG3, SIRPG, IL36R, TOX, TWSG1, LEF1, MARCHF7, CD6, SLC46A2, IGF2, LRRC32, CORO1A, CD1D, CYLD, RHOA, GLI3, TARM1, TMIGD2, PRKAR1A, RIPK2, BTLA, NLRP3, PLA2G2F, SPINK5, AP3D1, TNFRSF13C, STAT5B, METTL3, SIRPB1, SOX4, DUSP22, SFTPD, EPO, TNFSF14, TNFSF18, CARD11, IFNL1, LCK, CTNNB1, FOXN1, IL4, CD4, IL18, SELENOK, ICOSLG, IFNB1, KLRC4-KLRK1, ZP3, BCL10, HLA-DOA, ANXA1, CLEC4G, AKT1, SOCS1, SOS1, CR1, SOX13, KAT2A, ABL1, RASAL3, LGALS9C, CD40LG, RHOH, DTX1, ZP4, CLPTM1, CD27, MAP3K8, SRC, HLA-DPA1, SART1, PTPN22, SOCS6, EGR3, CCL19, TESPA1, MAPK8IP1, GRAP2, HAVCR2, SMAD7, TIPE2, MALT1, PRKCQ, CD24, TGFBR2, ZEB1, DROSHA, TNFSF9, HSPD1, BAD, ZAP70, PAK3, SCGB1A1, KLRK1, CCR7, HLA-DRB1, PCK1, PNP, PIK3R6, SIRPA, PDPK1, IL1B, TNFSF8, GATA3, NFATC2, SOX12, CEBPB, PDE5A, MDK, CD274, PELI1, ADORA2A, IL27RA, BCL6, LEP, CD28, TBX21, FOXJ1, CD47, ICOS, LYN, EFNB2

Column: mmc2.xls-angiotgenesetHUGO-GO_REGULATION_OF_GAMMA_DELTA_T_CELL_ACTIVATION
Genes (11): SYK, LEF1, STAT5B, NCKAP1L, TCF7, SOX13, SOX4, LILRB1, NOD2, EGR3, PTPRC

Column: mmc2.xls-angiotgenesetHUGO-GO_REGULATION_OF_CD8_POSITIVE_ALPHA_BETA_T_CELL_DIFFERENTIATION
Genes (6): ZBTB7B, NCKAP1L, SOCS1, RUNX3, RUNX1, CBFB

Column: mmc2.xls-angiotgenesetHUGO-GO_REGULATION_OF_CD4_POSITIVE_ALPHA_BETA_T_CELL_DIFFERENTIATION
Genes (47): IFNG, IL23R, LGALS9, NFKBID, CD80, RIPK2, HLX, IL12B, IRF4, SASH3, IL18, RUNX1, IL27, TBX21, JAK3, RC3H1, IL23A, IL4, ZBTB7B, CBFB, NFKBIZ, RC3H2, MYB, SOCS1, CD86, IL12RB1, FOXP3, RARA, HMGB1, SH3RF1, PRKCZ, LOXL3, SOCS5, MALT1, NCKAP1L, CCL19, GATA3, IL2, RUNX3, SMAD7, ZC3H12A, ANXA1, TNFSF4, NLRP3, CD83, IL4R, BCL6

Column: mmc2.xls-angiotgenesetHUGO-GO_REGULATION_OF_CD4_POSITIVE_ALPHA_BETA_T_CELL_ACTIVATION
Genes (62): IL2, RUNX1, HLX, SH3RF1, IL12B, NFKBIZ, TARM1, XCL1, RUNX3, RC3H2, LGALS9B, NLRP3, CD83, TNFSF4, PRKCZ, RARA, IL27, RIPK2, MALT1, CD80, IL12RB1, TWSG1, MYB, SMAD7, IL23R, IFNG, CD55, LGALS9C, AGER, SOCS1, CCL19, SOCS5, IL4R, FOXP3, TBX21, GATA3, IL18, BCL6, CD86, NFKBID, RC3H1, CD160, IL23A, CD81, LGALS9, HMGB1, LOXL3, CD274, ZBTB7B, IRF4, VSIR, ZC3H12A, ANXA1, TGFBR2, SASH3, IL4, LGALS7B, CBFB, ARG2, NCKAP1L, JAK3, PRKCQ

Column: mmc2.xls-angiotgenesetHUGO-GO_REGULATION_OF_CD8_POSITIVE_ALPHA_BETA_T_CELL_ACTIVATION
Genes (18): CBFB, HFE, PTPN22, ZBTB7B, XCL1, MAPK8IP1, HLA-E, RUNX1, IRF1, SH3RF1, CD274, HLA-A, LILRB1, NCKAP1L, RUNX3, CRTAM, SOCS1, VSIR

Column: mmc2.xls-angiotgenesetHUGO-GO_REGULATION_OF_ALPHA_BETA_T_CELL_DIFFERENTIATION
Genes (63): RHOA, CBFB, TBX21, IRF4, RIPK2, ANXA1, LGALS9, NCKAP1L, TNFSF4, IFNG, RC3H1, IL12B, PRDM1, SHH, MALT1, CD83, FOXP3, ZC3H12A, RARA, SMAD7, RC3H2, SOCS5, PRKCZ, ZBTB16, AP3B1, NFKBID, GLI3, GATA3, IL4, IL23A, HMGB1, IL12RB1, MYB, ADA, SASH3, NLRP3, IL2, CD80, AP3D1, HLX, IL23R, RUNX1, IL18, LOXL3, SOCS1, IL27, CCL19, ITPKB, JAK3, TGFBR2, BCL6, ZAP70, SH3RF1, ZNF683, RUNX3, ZBTB7B, NFKBIZ, PNP, IHH, IL4R, NKAP, CD86, SYK

Column: mmc2.xls-angiotgenesetHUGO-GO_REGULATION_OF_ALPHA_BETA_T_CELL_ACTIVATION
Genes (96): CBFB, LILRB1, CD160, MAPK8IP1, NKAP, RC3H2, SOCS5, RC3H1, AGER, ZBTB16, IL23R, ZAP70, CD83, BCL6, SHH, MYB, LOXL3, JAK3, CD300A, IL4, ZC3H12A, TGFBR2, ANXA1, PTPN22, TBX21, TWSG1, IL12RB1, RUNX1, CCL19, CCR2, VSIR, IHH, IL12A, XCL1, NLRP3, IL23A, SH3RF1, PNP, ZBTB7B, LGALS7B, ADA, CRTAM, ARG2, PRKCZ, CD86, HLA-E, ITPKB, IFNG, FOXP3, AP3B1, HLA-A, IRF1, HFE, AP3D1, MALT1, LGALS9, IL2, LGALS9C, IL4R, IL27, CD55, SMAD7, TNFRSF14, NFKBID, ZNF683, ADORA2A, CD3E, IL18, RHOA, GATA3, EBI3, TNFSF4, SYK, RARA, HLX, RUNX3, HMGB1, SOCS1, CD80, IL12B, PTPRC, PRDM1, PRKCQ, CD81, TARM1, CD274, RASAL3, NCKAP1L, CD28, HSPH1, IRF4, LGALS9B, NFKBIZ, SASH3, GLI3, RIPK2

Column: mmc2.xls-angiotgenesetHUGO-GO_POSITIVE_T_CELL_SELECTION
Genes (36): SHH, IL12RB1, STAT6, STAT3, BCL2, CD3G, MTOR, CYLD, TBX21, PTPN2, LOXL3, PTPRC, FOXN1, IL6, DOCK2, ZFPM1, CD3D, BCL11B, THEMIS, CD3E, SRF, LY9, CD74, IL12B, TOX, SLAMF6, ITPKB, STK11, CTSL, IRF4, BATF, IL23R, IL23A, SPN, ZAP70, FOXP3

Column: mmc2.xls-angiotgenesetHUGO-GO_POSITIVE_REGULATION_OF_T_CELL_TOLERANCE_INDUCTION
Genes (6): TGFBR2, LILRB2, HLA-G, FOXP3, IDO1, CD3E

Column: mmc2.xls-angiotgenesetHUGO-GO_POSITIVE_REGULATION_OF_T_CELL_RECEPTOR_SIGNALING_PATHWAY
Genes (15): CYLD, RELA, LCK, CD81, NECTIN2, CD226, RAB29, RPS3, TRAT1, CCR7, KCNN4, CARD11, TESPA1, ADA, PRKD2

Column: mmc2.xls-angiotgenesetHUGO-GO_POSITIVE_REGULATION_OF_T_CELL_PROLIFERATION
Genes (98): AIF1, IL4, TGFBR2, IL1A, VTCN1, STAT5B, RIPK2, XCL1, CD80, CD70, EBI3, IL12A, TNFRSF13C, SELENOK, ZP4, IL21, GPAM, ICOSLG, HLA-A, IL6, FADD, CORO1A, ANXA1, CD6, SHH, CCL19, IL2RA, IL12B, AGER, EFNB1, CD55, TRAF6, IL2, NCK2, IGF1, CD3E, TNFSF13B, HMGB1, HAVCR2, CCR2, CCDC88B, HHLA2, IL27RA, LILRB2, CD276, LEP, NCK1, IL15, HLA-DMB, PNP, TNFSF9, HLA-DPA1, LGALS9, SASH3, CD1D, RASAL3, VCAM1, PYCARD, CARD11, DNAJA3, IL6ST, HLA-E, PTPRC, SPTA1, TNFSF4, SYK, ZP3, CCL5, CD86, CD4, ZAP70, EPO, CD81, TMIGD2, PRKCQ, IL23A, TFRC, CD274, IL23R, CD46, IL12RB1, RPS3, IGF2, PDCD1LG2, SLC7A1, CD28, NCKAP1L, IGFBP2, IL1B, CD40LG, JAK3, CD24, HES1, CD209, PTPN22, IL18, FOXP3, HLA-DPB1

Column: mmc2.xls-angiotgenesetHUGO-GO_POSITIVE_REGULATION_OF_T_CELL_MIGRATION
Genes (31): CCR2, TMEM102, CCL5, XCL2, AIF1, DOCK8, CCL20, STK39, CD99L2, WNT5A, CCL21, TNFSF14, ADAM8, ADAM17, CCL27, ADAM10, PYCARD, FADD, OXSR1, SPN, RHOA, TNFRSF14, S100A7, CXCL10, CXCL12, SELENOK, CXCL13, XCL1, ITGA4, APP, WNK1

Column: mmc2.xls-angiotgenesetHUGO-GO_POSITIVE_REGULATION_OF_T_CELL_MEDIATED_IMMUNITY
Genes (50): HLA-E, CD1A, IL6, IL18, IL23R, CD1B, IL12RB1, MALT1, CYRIB, CD1C, TNFSF4, NECTIN2, HLA-B, IL1B, IL1R1, HFE, FOXP3, SASH3, CD81, PTPRC, MR1, IL12B, TRAF6, P2RX7, HSPD1, IL18R1, SLC22A13, ZP3, MAP3K7, FZD5, RSAD2, HLA-G, IL23A, CD1D, FADD, PRKCZ, FBXO38, NLRP3, IL12A, AZGP1, STX7, TRAF2, HLA-F, PVR, B2M, ZBTB1, CD1E, GATA3, XCL1, HLA-A

Column: mmc2.xls-angiotgenesetHUGO-GO_POSITIVE_REGULATION_OF_T_CELL_MEDIATED_CYTOTOXICITY
Genes (28): IL23A, HLA-B, HLA-E, CD1E, XCL1, HFE, CD1A, IL12A, MR1, P2RX7, FADD, IL23R, HLA-G, IL12B, PTPRC, PVR, CD1B, HLA-F, AZGP1, CD1C, NECTIN2, HLA-A, SLC22A13, B2M, CYRIB, STX7, IL12RB1, CD1D

Column: mmc2.xls-angiotgenesetHUGO-GO_POSITIVE_REGULATION_OF_T_CELL_CYTOKINE_PRODUCTION
Genes (20): IL18, MALT1, NLRP3, TRAF6, CD81, FZD5, PRKCZ, MAP3K7, HLA-A, XCL1, IL18R1, IL1B, IL6, TNFSF4, IL1R1, GATA3, B2M, RSAD2, SASH3, TRAF2

Column: mmc2.xls-angiotgenesetHUGO-GO_POSITIVE_REGULATION_OF_REGULATORY_T_CELL_DIFFERENTIATION
Genes (14): HLA-G, IL2, VSIR, IFNG, SOCS1, BCL6, LGALS9, BTN2A2, SOX12, DUSP10, CD46, LILRB2, LILRB4, FOXP3

Column: mmc2.xls-angiotgenesetHUGO-GO_POSITIVE_REGULATION_OF_IMMATURE_T_CELL_PROLIFERATION
Genes (5): IL1B, SHH, FOXP3, IL1A, RIPK2

Column: mmc2.xls-angiotgenesetHUGO-GO_POSITIVE_REGULATION_OF_GAMMA_DELTA_T_CELL_DIFFERENTIATION
Genes (7): PTPRC, LEF1, SOX13, STAT5B, SOX4, NCKAP1L, SYK

Column: mmc2.xls-angiotgenesetHUGO-GO_POSITIVE_REGULATION_OF_GAMMA_DELTA_T_CELL_ACTIVATION
Genes (9): SOX13, LEF1, SYK, STAT5B, NOD2, LILRB1, NCKAP1L, PTPRC, SOX4

Column: mmc2.xls-angiotgenesetHUGO-GO_POSITIVE_REGULATION_OF_ALPHA_BETA_T_CELL_DIFFERENTIATION
Genes (46): SASH3, CD80, ADA, CCL19, NFKBID, RUNX3, IL18, RHOA, IL12RB1, CD86, MALT1, SYK, RARA, CBFB, IHH, IL12B, FOXP3, SHH, IL23A, LGALS9, HLX, PNP, NLRP3, AP3B1, NKAP, NFKBIZ, AP3D1, ANXA1, ZBTB16, RUNX1, IL23R, TNFSF4, PRKCZ, MYB, ZBTB7B, CD83, ZAP70, SOCS1, RIPK2, GLI3, NCKAP1L, IFNG, ITPKB, SOCS5, IL4R, TGFBR2

Column: mmc2.xls-angiotgenesetHUGO-GO_POSITIVE_REGULATION_OF_ALPHA_BETA_T_CELL_ACTIVATION
Genes (62): CCL19, NLRP3, CD80, CCR2, IHH, CD160, NCKAP1L, IL12RB1, RUNX1, SOCS1, ITPKB, AP3D1, CD28, CD3E, XCL1, ZBTB16, SYK, RUNX3, RASAL3, HLA-E, ZAP70, SHH, IL23A, PRKCQ, ZBTB7B, HLX, IL12A, IFNG, ADA, HSPH1, CD81, SASH3, PTPN22, PNP, FOXP3, SOCS5, CD86, IL12B, CD55, LGALS9, TGFBR2, HLA-A, CBFB, TNFSF4, MALT1, IL18, PRKCZ, NFKBIZ, PTPRC, RHOA, NKAP, ANXA1, IL4R, AP3B1, NFKBID, GLI3, IL23R, EBI3, RARA, RIPK2, MYB, CD83

Column: mmc2.xls-angiotgenesetHUGO-GO_POSITIVE_REGULATION_OF_ACTIVATED_T_CELL_PROLIFERATION
Genes (24): IL23R, TNFSF9, HMGB1, GPAM, PYCARD, IGF2, IGFBP2, FADD, IL27RA, CD24, HHLA2, IL2RA, IL18, IL23A, RPS3, EPO, IL12RB1, ICOSLG, AGER, IGF1, TMIGD2, IL2, STAT5B, IL12B

Column: mmc2.xls-angiotgenesetHUGO-GO_T_CELL_ACTIVATION
Genes (478): DDOST, CD6, CD276, IFNA8, CLC, TP53, CCND3, NOD2, IHH, MR1, FCER1G, CORO1A, ICOS, CDH26, SH3RF1, DPP4, LRRC32, FGL2, PIK3CD, HLA-DMB, PPP3CA, PLA2G2D, CD2, CCL19, HLX, CD70, LILRB1, ZFP36L1, FADD, NFKBIZ, IL10, IRF1, CASP8, PRKAR1A, FANCD2, P2RX7, TNFRSF1B, STK11, GRAP2, RIPK3, SOD1, PRKDC, HLA-DRB1, IL36R, VSIR, RAG2, IL7, CGAS, PSMB10, TGFBR2, NCAPH2, CD300A, IL20RB, STAT6, PRELID1, IL2, ATG5, HLA-G, SOCS5, AKT1, STOML2, RAG1, GSN, CTLA4, EFNB3, TREX1, GPAM, CCR9, SLC46A2, LGALS9B, PNP, KIF13B, BATF, SASH3, PELI1, ZFP36L2, EBI3, CYP26B1, HSPD1, NLRC3, ICAM1, CD83, CAV1, ZFPM1, CCL2, JAK3, GNRH1, LILRB2, LMO1, CYRIB, LILRB4, IFNA7, BAD, SIT1, CLEC7A, SMAD7, B2M, TNFRSF4, LEF1, SHH, TCF7, IL23A, RAC2, PAK2, SOX13, IL18, IL12B, DTX1, LEP, SLC11A1, NCK1, RAB27A, HLA-DPA1, CR1, SOS1, HLA-A, IFNW1, ADORA2A, LAT, STAT5B, CD24, ZNF683, IFNE, SPTA1, ZBTB1, HMGB1, SOCS1, IL12RB1, CD40LG, HFE, RORC, CD28, IL27, GLMN, TNFSF11, RAB29, KAT2A, DLG5, SYK, ZEB1, DOCK8, FYN, PPP3CB, IFNA1, ADAM8, HLA-E, EFNB1, CXADR, SOX4, DUSP10, MICA, KIT, ZP3, PAK3, RUNX2, XBP1, CD74, CD209, SART1, MAP3K8, SRF, BCL11B, HAVCR2, MAD1L1, ERBB2, ADA, MTOR, IRF4, CLPTM1, IFNA14, AIRE, ITPKB, MSN, PIK3R6, FCGR2B, GPHRA, CD151, IGFBP2, CCL5, IL2RA, BTN2A2, LGALS7B, IFNA21, VAV1, SFTPD, TOX, IFNL1, AP3D1, PRDM1, CD4, IL21, IL27RA, BAX, RORA, TNFSF9, SOCS6, F2RL1, ABL1, CCR2, MYB, TREML2, CD81, CD55, ZBTB16, CTSL, PAWR, ICOSLG, VNN1, FZD7, PDCD1, CLEC4E, RARA, SPINK5, WNT1, CDK6, RSAD2, HHLA2, VCAM1, CD3D, IGF1, TNFRSF14, CCR7, EGR3, LIG4, EFNB2, RC3H2, CD44, FZD8, TNFSF14, PAX1, NFATC2, RABL3, TSC1, PRR7, BCL6, ZP4, DNAJA3, PTPN22, IL15, CD8A, APBB1IP, IFNA10, LGALS9C, JAG2, SIRPA, EOMES, LFNG, PATZ1, YES1, PCK1, DUSP22, ITGAL, GPR183, CD5, PIK3R1, CEBPB, TESPA1, PAG1, EPO, NFKBID, CHD7, PIK3CG, CCDC88B, EGR1, CAMK4, RELB, BMP4, LGALS1, PSEN1, RUNX1, TNFRSF13C, IDO1, CTNNB1, PDCD1LG2, CD274, NLRP3, RHOH, TNFSF18, NRARP, ZC3H8, FGL1, CCL21, BTLA, CD47, SMAD3, IL7R, WNT4, HES1, SATB1, IL12A, CRTAM, AP3B1, GPR18, PTPN6, IFNK, IGF2, EIF2AK4, STAT3, SRC, CD3E, LCP1, IFNA16, LY9, THEMIS, FOXN1, HLA-DOA, PRNP, FZD5, FOXP3, PIK3CA, CD7, THY1, ADAM17, BCL2, LAG3, PTPN2, TMEM98, TARM1, PAK1, PRKCQ, VSIG4, JAML, RASAL3, CLEC4D, FLOT2, DLL4, FUT7, NCK2, GLI2, CEACAM1, AIF1, PTPRC, CARD11, IFNA5, IL23R, RIPK2, RPS3, TCIRG1, LAX1, CSK, IL1A, RASGRP1, IL4R, IL6, RHOA, WAS, SLAMF6, DROSHA, PRDX2, GLI3, ZC3H12A, HSH2D, KLRC4-KLRK1, FANCA, RUNX3, PSAP, IL1B, DOCK2, TWSG1, SELENOK, DUSP3, MALT1, GPNMB, IL6ST, CLEC4A, PLA2G2F, PDE5A, LYN, HLA-DPB1, CD8B, PYCARD, PDPK1, TIGIT, KLRK1, ZBTB7B, AZI2, AGER, IFNB1, IFNA4, MICB, TNFRSF21, CTPS1, BCL10, SIRPG, CLEC4G, JMJD6, NDFIP1, NCSTN, PKNOX1, IL18R1, TNFSF8, IL4, ELF4, TMIGD2, CCR6, LGALS3, RIPOR2, SLC7A1, GATA3, INS, NKX2-3, ATP7A, XCL1, TMEM131L, SLA2, TNFRSF18, CD46, SCGB1A1, SCRIB, CASP3, KDELR1, CD27, ARG2, PREX1, TNFSF13B, PTPN11, FOXJ1, VTCN1, MARCHF7, BCL3, FKBP1B, PSMB11, BTN3A1, DLG1, IFNA13, PTGER4, ARG1, ANXA1, TRAF6, SP3, RAC1, MDK, NEDD4, CD1C, NCKAP1L, LGALS9, IFNG, LEPR, SOX12, PRKCZ, IFNA17, ZAP70, CD1D, CDC42, MAFB, RC3H1, TNFSF4, FKBP1A, CD160, TFRC, LCK, CYLD, MYH9, IL36B, CD86, GPHRB, IFNA6, TBX21, GRB2, NHEJ1, CD80, SDC4, LOXL3, CD3G, NKAP, SEMA4A, TIPE2, ITK, FOXP1, SIRPB1, MAPK8IP1, CBFB, ZMIZ1, LMBR1L, METTL3, IFNA2, SPN, HSPH1

Column: mmc2.xls-angiotgenesetHUGO-GO_IMMATURE_T_CELL_PROLIFERATION
Genes (11): IL1B, RIPK2, BMP4, ERBB2, FOXP3, GNRH1, TMEM131L, IHH, IL1A, SHH, WNT4

Column: mmc2.xls-angiotgenesetHUGO-GO_CD8_POSITIVE_ALPHA_BETA_T_CELL_PROLIFERATION
Genes (8): XCL1, SH3RF1, IRF1, HLA-A, PTPN22, HLA-E, VSIR, MAPK8IP1

Column: mmc2.xls-angiotgenesetHUGO-GO_CD8_POSITIVE_ALPHA_BETA_T_CELL_DIFFERENTIATION
Genes (15): PAX1, TOX, SATB1, CBFB, RUNX3, GPR18, SOCS1, RUNX1, EOMES, NCKAP1L, IRF1, BCL2, PSMB11, TNFSF8, ZBTB7B

Column: mmc2.xls-angiotgenesetHUGO-GO_CD8_POSITIVE_ALPHA_BETA_T_CELL_ACTIVATION
Genes (27): GPR18, SH3RF1, VSIR, EOMES, IRF1, BCL2, XCL1, CD274, NCKAP1L, RUNX1, TNFSF8, CBFB, CLEC4A, SATB1, PSMB11, MAPK8IP1, LILRB1, HFE, RUNX3, HLA-A, PAX1, TOX, SOCS1, HLA-E, CRTAM, PTPN22, ZBTB7B

Column: mmc2.xls-angiotgenesetHUGO-GO_CD4_POSITIVE_OR_CD8_POSITIVE_ALPHA_BETA_T_CELL_LINEAGE_COMMITMENT
Genes (22): TBX21, IL23A, IL12RB1, SLAMF6, STAT6, IL12B, BATF, MTOR, BCL2, LY9, IL23R, SPN, SHH, STAT3, IL6, LOXL3, CTSL, TOX, FOXP3, ZFPM1, IRF4, CYLD

Column: mmc2.xls-angiotgenesetHUGO-GO_CD4_POSITIVE_CD25_POSITIVE_ALPHA_BETA_REGULATORY_T_CELL_DIFFERENTIATION
Genes (6): LGALS9, IFNG, FOXP3, TOX, FUT7, PLA2G2D

Column: mmc2.xls-angiotgenesetHUGO-GO_CD4_POSITIVE_ALPHA_BETA_T_CELL_PROLIFERATION
Genes (12): TGFBR2, CD81, LGALS9B, LGALS9C, VSIR, LGALS7B, ARG2, CD274, XCL1, TWSG1, LGALS9, CD55

Column: mmc2.xls-angiotgenesetHUGO-GO_CD4_POSITIVE_ALPHA_BETA_T_CELL_CYTOKINE_PRODUCTION
Genes (23): RSAD2, GATA3, IL18RAP, IL18R1, STARD7, CD55, IL1B, CD81, IL18, IFNB1, XCL1, IL4, TBX21, IFNA2, IL6, PRKCZ, IL12B, DENND1B, IL31RA, ARG1, IL1R1, NLRP3, IL12A

Column: mmc2.xls-angiotgenesetHUGO-GO_CD4_POSITIVE_ALPHA_BETA_T_CELL_ACTIVATION
Genes (96): ZBTB7B, IL21, TWSG1, RUNX1, STOML2, STAT6, IL4, ZC3H12A, CD86, TARM1, SOCS5, GPR183, TMEM98, NFKBIZ, LGALS7B, IL12B, RIPK2, IL6, CD80, ARG2, IFNG, XCL1, PAX1, CTSL, NFKBID, FOXP3, LEF1, RARA, MYB, IL12A, BCL6, ATP7A, SH3RF1, CD160, CD55, SOCS1, IRF4, IL2, IL4R, IL23A, GATA3, HMGB1, IL18R1, HLX, MALT1, CBFB, LY9, NKX2-3, IL27, CD81, TOX, TBX21, SMAD7, NLRP3, MTOR, FUT7, ZFPM1, TGFBR2, ANXA1, SPN, LGALS9B, AGER, LOXL3, CD83, RSAD2, CCL19, IL18, IL23R, JAK3, SLAMF6, SASH3, VSIR, BATF, FOXP1, PLA2G2D, RORC, RELB, NCKAP1L, RORA, RC3H1, TNFSF4, LGALS9, IL12RB1, STAT3, PRKCZ, SEMA4A, RUNX3, LGALS9C, SATB1, PTGER4, CDH26, RC3H2, PRKCQ, CD274, TCIRG1, BCL3

Column: mmc2.xls-angiotgenesetHUGO-GO_ALPHA_BETA_T_CELL_PROLIFERATION
Genes (36): RIPK2, PTPN22, VSIR, TWSG1, ELF4, ZAP70, TNFRSF14, HLA-A, ZBTB7B, IL12B, CD28, IRF1, LGALS9B, IL23A, CCR2, SH3RF1, IL15, SYK, LGALS9, TNFSF4, EBI3, PTPRC, IL18, TGFBR2, DOCK2, XCL1, MAPK8IP1, LGALS9C, CD274, LGALS7B, HLA-E, RASAL3, ARG2, CD81, CD55, CD3E

Column: mmc2.xls-angiotgenesetHUGO-GO_ALPHA_BETA_T_CELL_ACTIVATION_INVOLVED_IN_IMMUNE_RESPONSE
Genes (62): JAK3, RIPK2, NFKBIZ, ATP7A, RORC, RC3H2, SMAD7, IL12RB1, BATF, TMEM98, ZBTB7B, GPR183, HMGB1, RORA, LGALS9, SLAMF6, RC3H1, CCL19, ANXA1, BCL6, NLRP3, PTGER4, FOXP3, NFKBID, BCL3, STAT6, FOXP1, IL4, TBX21, LOXL3, CD80, EOMES, STAT3, IL4R, SOCS5, IL18, LEF1, IL23A, IL21, ZC3H12A, ZFPM1, RARA, LY9, HLX, PRKCZ, SEMA4A, TNFSF4, IRF4, IL12B, IL23R, GATA3, RELB, IL18R1, IFNG, SPN, MTOR, IL2, MALT1, IL27, CD86, IL6, MYB

Column: mmc2.xls-angiotgenesetHUGO-GO_ACTIVATED_T_CELL_PROLIFERATION
Genes (43): CD24, IGF1, IL2RA, HMGB1, HHLA2, CRTAM, IL12RB1, RPS3, PDCD1LG2, IL18, IGF2, RC3H1, ARG1, CASP3, TMIGD2, FYN, CD274, BTN2A2, EPO, FOXP3, CLC, BTN3A1, IL23R, SCRIB, IL27RA, SATB1, PYCARD, TNFSF9, STAT5B, ICOSLG, PRNP, IGFBP2, FADD, ABL1, LRRC32, IL2, PRKAR1A, RIPK3, LGALS9, IL23A, GPAM, AGER, IL12B
